Paper: PMC11760279
Gene lists read by software from the paper's tables and supplementary files (Rummagene). Names were converted to human gene symbols, whatever the organism studied; row order is not kept.

Column: KAUP_21_2403152.nxml-Table_1-sgPPT1_vs_sgNT
Genes (20): UBE2C, HLA-DQB1, GBP2, TNC, SPICE1, SPARC, B3GNT7, MAP1A, GSTM5, MRFAP1, COLEC12, ARHGEF12, STRA6, GSTM3, S100A2, EEF1A2, ISG20, ICAM1, CKB, AGRN

Column: KAUP_21_2403152.nxml-Table_1-Unnamed_2
Genes (20): ALDH1L1, ASNS, METAP2, TAX1BP1, ATG13, GPT2, AXL, DDR2, PPT1, RBMS2, IGHMBP2, CTH, ALDH1L2, MBNL2, AFDN, ALCAM, CBS, LMO7, ENC1, CCN1

Column: KAUP_21_2403152.nxml-Table_1-Unnamed_4
Genes (20): SDC4, PHLDA2, KHDRBS3, ATP5IF1, SLC4A2, FAT1, TMEM59, UBL5, PLIN2, NRP1, PLAT, IGF1R, ARHGEF12, CCND1, ENC1, KLHL21, HMOX1, HPX, PFKFB3, RAD1

Column: KAUP_21_2403152.nxml-Table_1-Unnamed_6
Genes (20): NMT2, GDF15, ALAS1, NECTIN2, JMJD1C, PPT1, ISYNA1, TSEN15, SPRYD4, PRMT9, CTH, CCN1, FBXW9, FUNDC2, IVNS1ABP, PNISR, PTGES, RWDD4, ISCU, WASHC3

Column: KAUP_21_2403152.nxml-Table_2-siPPT1_siNT_vs_sgPPT1_sgNT
Genes (20): AEN, KLHL21, CLTB, TMBIM1, HMOX1, IGF1R, CCND1, PLAT, SLC4A2, BACE2, LRRC58, PDCD2, CALCOCO1, ENC1, RAD51, HPX, TMEM59, ZNF280C, NDFIP2, LPXN

Column: KAUP_21_2403152.nxml-Table_2-Unnamed_2
Genes (20): UPP1, CKB, GSTM5, SLC6A6, MAP1A, S100A2, EEF1A2, COL6A1, GBP2, TAF4, RIC8B, GSTM3, MMP2, UBE2C, STRA6, B3GNT7, PTBP2, RASA2, FUNDC2, SNX21
